Paper: PMC6124162
Gene lists read by software from the paper's tables and supplementary files (Rummagene). Names were converted to human gene symbols, whatever the organism studied; row order is not kept.

Column: JBM4-1-16.nxml--Gene_symbol
Caption: and pores (summarized in Table 4, detailed in Supporting Table 3). Out of the **5**  Top Proteins Identified in CLIC3‐His Pull‐DownCLIC3NEK9PLCB3AIMP1CSNK2A1; CSNK2A3RPS28PTDSS1NUP160
Genes (7): NUP160, PLCB3, AIMP1, NEK9, CLIC3, PTDSS1, RPS28

Column: JBM4-1-16-s001.docx-0-Gene_ID
Caption: Supporting Tables S1  Click here for additional data file
Genes (46): FNBP1L, KCTD12, SERPINE2, RANBP2, SRRM1, PRKAR1A, DKC1, RUVBL1, LMO7, LMNB2, PPP1R18, CLIC3, RPS28, CAV1, SORBS2, KTN1, PTDSS1, ACOT7, TSLIG3B, NT5E, NEXN, CALD1, SFPQ, LASP1, PSMD4, THOC2, NXF1, KPNB1, AIMP1, SERPINE1, NUP160, ARHGEF7, SNX33, PLCB3, HNRNPD, VCP, NUP188, PNN, PARVA, DBT, OSBP, CEP170, HNRNPM, MEST, NEK9, PTX3
